Paper: PMC11055992
Gene lists read by software from the paper's tables and supplementary files (Rummagene). Names were converted to human gene symbols, whatever the organism studied; row order is not kept.

Column: OncolRes-32-45769.nxml-Table_1-Dataset
Genes (6): OR51E1 GNAL GNG13 GNB1 REEP1 CNGB1

Column: OncolRes-32-45769-s001.docx-1-Gene_Symbol
Genes (29): CNGB1 OR2W3 OR5K2 ADCY3 OR8S1 GNG13 GNAL OR2L2 OR51E2 OR52N4 OR2H2 OR4N2 OR7D2 RTP1 ANO2 OR2A7 OR2L13 EBF1 OR13J1 OR13A1 LHX2 LDB1 OR51E1 OR7C1 OR2C1 OR7A5 REEP1 GNB1 CNGA4

Column: OncolRes-32-45769-s001.docx-5-Unnamed_0
Genes (15): CHGA PPP3CB SSTR1 SSTR2 FGF13 ARRB1 SEMA4A PCSK2 PRKCB NRG3 CHGB CRHR1 PAK3 GNAI1 SLIT1
